Paper: PMC12296761
Source: Rummagene, which extracts columns of genes from supplementary tables. Genes are given as human symbols even where the study used another organism, and not in the table's order.

Column: 10142_2025_Article_1670.nxml-Table_1-Transcription_factor_genes
Genes (25): ESR1 STAT3 EGR1 PRDM14 NANOG MITF CEBPB REL HINFP CRX POU5F1 HNF1A SOX2 ZBTB33 GATA1 USF2 ATF3 TCF3 NUCKS1 FOS RELA GATA2 TBP YY1 NFKB1
